Gene lists read by software from the paper's tables and supplementary files (Rummagene). Names were converted to human gene symbols, whatever the organism studied; row order is not kept.

Genes (16): CDKN2D PRKCB H2AC20 NAMPT CXCL8 IDO1 H2BC21 CEACAM1 TNFSF14 IL1RN CXCR2 SOD2 MARCKS CCL20 CCL13 H2AC18
Column: main.nxml-Table_2-Gene

Genes (16): NLRP3 CKB AGR2 CD55 PLAU C1QA CXCL1 TNFAIP3 MMP7 IL6 STAT1 CRISPLD2 CD14 CYP26A1 NINJ1 TNFRSF1B
Column: main.nxml-Table_2-Gene_1

Genes (12): MMP12 CEACAM1 H2AC18 FSCN1 MMP10 IL7R CCL26 BIRC3 NLRP3 H2AC20 TNFSF14 CCL1
Column: main.nxml-Table_3-Gene; mmc1.docx-1-Unnamed_0

Genes (10): IL1RN CCL20 CXCL1 CCL13 TNFAIP3 CXCR2 CXCL8 NLRP3 IL6 STAT1
Column: main.nxml-Table_8-Name

Genes (19): CXCL8 H2AC20 CCL13 PLAU H2BC21 TNFRSF1B IL6 CCL20 CD14 PRKCB NLRP3 CXCL1 MMP7 CD55 SOD2 IL1RN STAT1 NAMPT CXCR2
Column: mmc1.docx-0-Node1

Genes (19): CXCL8 CD14 TNFAIP3 STAT1 SOD2 H2AC18 CD55 H2BC21 CCL20 IDO1 CXCL1 IL6 PLAU NLRP3 CXCR2 TNFRSF1B MARCKS TNFSF14 C1QA
Column: mmc1.docx-0-Node2

Genes (20): PRKCB IL1RN CCL20 NAMPT TNFSF14 CYP26A1 IDO1 STAT1 CXCR2 CD14 CXCL1 PLAU SOD2 CD55 IL6 CXCL8 TNFRSF1B TNFAIP3 CCL13 NLRP3
Column: mmc1.docx-2-Unnamed_0

Paper: PMC11320208
